Paper: PMC12172351
Source: Rummagene, which extracts columns of genes from supplementary tables. Genes are given as human symbols even where the study used another organism, and not in the table's order.

Column: 13058_2025_2066_MOESM1_ESM.pdf-3-Gene_Region
Genes (8): ABO, AKAP19, CCND2, EBF1, ETS1, ITPRIPL1, NFYC, RIIAD1

Column: 13058_2025_2066_MOESM1_ESM.pdf-6-Unnamed_1
Genes (17): ABO, AKAP19, CCND2, EBF1, ENTREP2, ETS1, GLIS3, GPD1L, HYCC1, ITPRIPL1, MDM4, NFYC, OGDHL, PACRG, RIIAD1, SKI, TTC28

Column: 13058_2025_2066_MOESM1_ESM.pdf-8-Unnamed_1; 13058_2025_2066_MOESM1_ESM.pdf-9-Gene; 13058_2025_2066_MOESM1_ESM.pdf-10-Gene
Genes (12): AKAP19, CCND2, ENTREP2, ETS1, GPD1L, HYCC1, ITPRIPL1, MDM4, OGDHL, PACRG, RIIAD1, SKI

Column: 13058_2025_2066_MOESM1_ESM.pdf-13-Model
Genes (7): ABO, AKAP19, CCND2, EBF1, ETS1, ITPRIPL1, RIIAD1
